Gene lists read by software from the paper's tables and supplementary files (Rummagene). Names were converted to human gene symbols, whatever the organism studied; row order is not kept.

Genes (6): C2, C3, C4A, C5, C6, C7
Column: materials-19-00306.nxml-Table_4-Sample

Paper: PMC12842609
